Paper: PMC8296824
Gene lists read by software from the paper's tables and supplementary files (Rummagene). Names were converted to human gene symbols, whatever the organism studied; row order is not kept.

Column: main.nxml--Gene
Caption: gene connections of insecticides, cannabinoids, and epilepsy across key biological functions related to seizure (**Table 2**)  Number of gene connections to insecticides, cannabinoids, and epilepsy across key biological functions related to seizure in the Comparative Toxicogenomics DatabaseSymbolCATSOD2PTGS2CYP11A1NOS2NOS1PAMACHECHRNA7CHRM1CHRNA3CHRNA4CHATKCNQ1KCNQ2KCNQ3CRHNPYADCYAP1CCKOXTPOMCTRHDRD2DRD1DRD3GRIN2AGRIN2BSCN1AFAAHCNR1GABRA1GABRB3GABRG2
Genes (34): NPY SCN1A CYP11A1 GABRA1 CHRNA3 CAT TRH CCK GRIN2A DRD2 KCNQ3 CRH CHAT KCNQ2 GABRB3 CHRNA7 CHRM1 DRD1 KCNQ1 NOS2 CHRNA4 ADCYAP1 POMC DRD3 SOD2 PTGS2 ACHE PAM GABRG2 FAAH OXT NOS1 GRIN2B CNR1

Column: mmc2.xlsx-Sheet1-Gene_Name
Caption: Supplementary data 2
Genes (61): CHRM1 CLU NGF PAM GRIK1 NOS2 CRH APOE FGF2 CHAT DRD1 CYP11A1 IL6 SSTR2 HTR1A PRKCD CCK CNR1 NOS1 FAAH SLC2A1 GHRL SLC30A1 BCHE FOS KCNQ2 IFNB1 SLC6A1 HTR1B ALPL CHRNA4 IL1B LEP SLC8A3 ADRA1B MT3 CHRNA7 SST TSC2 AGT BDNF POMC CHRNA3 ADORA2A INS PTGS2 OXT DRD2 NPY OPRM1 ABCC2 TRH CAT ADCYAP1 SOD2 SLC6A2 DRD3 OPRK1 NGFR ABAT ACHE
